Paper: PMC12347182
Gene lists read by software from the paper's tables and supplementary files (Rummagene). Names were converted to human gene symbols, whatever the organism studied; row order is not kept.

Column: ijms-26-07548.nxml-Table_1-Unnamed_0
Genes (14): MMP3, CCN2, MAP1LC3A, CXCL10, ATG7, IL6, GDF15, MMP14, BCL2, LOXL1, FBN1, ELN, MME, ATG5

Column: ijms-26-07548.nxml-Table_2-Gene
Genes (10): CCN1, TGFB1, FN1, CEMIP, COL1A1, ELN, FGF2, ACTA2, COL3A1, EGF
